Source: Rummagene, which extracts columns of genes from supplementary tables. Genes are given as human symbols even where the study used another organism, and not in the table's order.

Genes (21): AHCTF1, FMN2, GREM2, KMO, CHML, ZBTB18, FH, KIF26B, AKT3, RGS7, DESI2, CNST, MAP1LC3C, EXO1, CEP170, ADSS2, OPN3, SMYD3, TFB2M, HNRNPU, SDCCAG8
Column: fneur-07-00067.nxml--Gene_deletions
Caption: breath holding spells, small stature, and patent foramen ovale. The child was born at 4**1**  Deleted and duplicated OMIM genes resulting from an unbalanced t(1;3)(q43;p26.1)GeneCHL1CNTN6CNTN4IL5RATRNT1CRBNSETMARSUMF1ITPR1EGOTBHLHE40EDEM1GRM7LMCD1LINC00312

Genes (13): BHLHE40, IL5RA, SUMF1, CHL1, CNTN4, GRM7, ITPR1, CRBN, CNTN6, LMCD1, EDEM1, TRNT1, SETMAR
Column: fneur-07-00067.nxml--Unnamed_3

Paper: PMC4854866
